Paper: PMC8573240
Gene lists read by software from the paper's tables and supplementary files (Rummagene). Names were converted to human gene symbols, whatever the organism studied; row order is not kept.

Column: fphys-12-769367.nxml--Unnamed_0
Caption: to the primary cilium, including several receptors critical for energy homeostasis and metabolic health (**Table 1**)  List of receptors relevant to energy homeostasis and capable of localizing to the primary ciliumDRD1EP4/PTGER4FFAR4/GPR120GALR2GALR3GPR83HTR6IGF-1RInsulin Receptor (IR isoform A only)KISSR1MC4RMCHR1NMUR1NPY2RNPY5RPRLHRPTCH1QRFPRSMOSSTR3TGR5P2YR12
Genes (16): HTR6 SMO DRD1 GALR3 GALR2 PRLHR NPY2R MCHR1 MC4R PTCH1 NPY5R NMUR1 QRFPR GPBAR1 SSTR3 GPR83
